Paper: PMC11876837
Gene lists read by software from the paper's tables and supplementary files (Rummagene). Names were converted to human gene symbols, whatever the organism studied; row order is not kept.

Column: fimmu-16-1536694.nxml-Table_2-Top_10_hub_genes_of_DEGs_in_NC_vs_LPS_comparison
Genes (10): CXCL10, CSF2, CXCL9, MYD88, IL6, CCL2, CD4, IL18, CXCL1, ITGAM
